Source: Rummagene, which extracts columns of genes from supplementary tables. Genes are given as human symbols even where the study used another organism, and not in the table's order.

Genes (10): CD2AP, SORL1, PICALM, CD33, CR1, ABCA7, APOE, BIN1, CLU, EPHA1
Column: v1.xml-Table_2-Gene

Paper: PMC3708460
